Paper: PMC4403257 (part 2 of 2)
Gene lists read by software from the paper's tables and supplementary files (Rummagene). Names were converted to human gene symbols, whatever the organism studied; row order is not kept.

Column: supp_29.8.803_Table_S2Gcn5_binding_sites_and_clusters_in_mESCs.xlsx-7-_Gcn5_DNA_binding_motifs-Unnamed_1
Caption: Supplemental Material
Genes (10): E2F1, ZFX, ZBTB14, SP4, EGR2, CTCF, GTF3A, TRIM28, AHR, CNOT3

Column: supp_29.8.803_Table_S2Gcn5_binding_sites_and_clusters_in_mESCs.xlsx-7-_Gcn5_DNA_binding_motifs-Unnamed_6
Caption: Supplemental Material
Genes (9): HOXA13, FOXQ1, FOXJ1, DMRT2, CDC5L, FOXD3, SIX6, TEF, POU1F1

Column: supp_29.8.803_Table_S1siRNA_epigenetic_regulator_screen_results.xlsx-1_-Epigenetics_screen_AP-Gene_Symbol; supp_29.8.803_Table_S1siRNA_epigenetic_regulator_screen_results.xlsx-2_-_Epigenetics_screen_DAPI-Gene_Symbol
Caption: Supplemental Material
Genes (626): RNF40, EZH2, MBD5, TDRD5, HMG20B, RPS6KA4, SUZ12, APOBEC4, CXXC5, ZMYND11, MECOM, RLIM, CELSR3, LIN7A, NPM2, ZMYM2, USP22, RNF8, TOP2B, SMYD3, TRIM66, YY1, BRD8, UBN1, GFI1, ATXN7, TFPT, CHD5, UHRF1, GATAD2A, TAF9, PHF5A, LIN28B, LRIG3, PRICKLE2, BRCC3, PPP1CA, PBRM1, CBX5, DPY19L1, CHEK1, CSNK2A1, SS18L1, RPS6KA1, KDM1B, KMT2A, SETDB1, ARID5A, VPS72, CBX2, CDC73, CITED1, KDM2A, CBX1, RPS6KA3, KDM2B, GATAD2B, ARID5B, PRMT5, RCOR2, SIRT1, SMARCD2, SF3B1, EYA2, PRMT7, JADE2, BABAM2, KDM3B, NCOA3, JADE3, CRY1, PRMT1, ING4, SIN3B, HELLS, PPP1CC, AGO4, AGO2, NEK9, DAPK3, NCOR1, HDAC1, SWAP70, RBBP8, TLK1, SMARCA5, ZNHIT1, SCMH1, CHD1L, TAF3, PELP1, PHF8, PRMT3, TDRD3, NASP, SKIC8, RBM10, SMYD1, SMYD5, DNMT1, NPM1, SUPT16H, LMNA, RBBP9, HDAC4, ASXL1, EZH1, SMARCA1, SFMBT2, DNMT3A, SSRP1, MLLT1, OGT, PADI1, RREB1, TOX, WDR82, NPM3, SMARCAL1, JAK2, HDAC9, KANSL2, SETD3, INTS12, UBE2A, TRIM71, KDM4B, SMURF1, INO80D, PRKCD, JMJD1C, TBL1XR1, PAK2, NCOA7, VRK2, SMARCD3, MBIP, TAF10, CBX6, PCGF5, NPAS2, KDM8, YAF2, KDM7A, CHD8, JADE1, KMT5B, PYGO2, SATB2, GTF2I, TOX2, BRD2, TAF4B, KMT5A, CITED4, DZIP3, RNF17, AKAP1, VWA3B, RAG2, CDH1, ASF1B, DVL3, AIRE, KDM5C, CITED2, ARID3C, MBD1, ADRA1D, BRPF3, UCHL5, BMAL1, JMJD6, CBX4, NCOA2, CHD7, BRWD1, SENP3, PRDM13, SETDB2, SETBP1, KMT2D, MSL1, CBX3, ING1, HAT1, DMAP1, ATXN7L3, KDM4C, CBX7, NRIP1, BMI1, HASPIN, LIN37, TEAD1, PYGO1, DNMT3B, SMNDC1, ARID2, HDAC7, TET3, NSD3, PADI2, DPY30, L3MBTL1, CELSR1, BRD9, SMARCA2, VANGL2, SMARCA4, BAHD1, KDM6A, BRWD3, LIN7C, KDM3A, PIWIL1, PRMT8, GSE1, LAS1L, PKN1, SND1, ING5, WDR11, SETD5, SETD2, PER1, TAF7, PHF20, RTF1, PHF21B, NSD2, SMARCC2, PHF19, UHRF2, CHD4, BRD7, PRDM14, MBD2, DDX4, MAPK3, ASH2L, XRCC1, SETD6, SMARCD1, TAF12, LIN7B, BARD1, AGO3, ACTR5, PRKCB, SAP30L, EHMT2, SIRT2, TIMELESS, FBXO11, GFI1B, HDAC2, POLE3, SETMAR, CTR9, TDRD12, SIRT5, TAF6L, TEAD3, EPC2, USP7, ING2, RNF2, ARID1B, RERE, DR1, CARM1, CSNK1E, LMNB1, LBR, SHPRH, DDX21, RAG1, RBBP6, PRDM8, ERCC6, SGF29, CHAF1A, KAT6A, IKZF1, WDR54, MBTD1, NRIP2, KDM1A, PRDM4, ARID4A, EHMT1, RPS6KA2, BRCA1, SAP25, TOX4, SIRT7, CRB3, CSNK2B, RB1, PHF2, PARD3, PCGF6, CELSR2, TRIM33, L3MBTL2, ZMYND8, DPF3, RRP8, PHF3, PIWIL4, SET, CORO2A, BRD3, TADA2B, KDM4A, PARP2, SKP1, PHF11, ACTB, CLNS1A, BRD4, MEN1, SOX2, SETD1B, RBBP4, MRGBP, KLF4, HDAC3, TAF4, TFCP2, ASF1A, BAP1, CHD2, KIF11, KAT2A, SCML2, TDRD1, DPF1, KAT5, E2F6, WDR5, TEAD4, SAP30, PRDM1, MAX, PRMT2, BRPF1, ZZZ3, TRIM68, GPS2, TRIM29, KDM4E, TRRAP, GTF3C4, CLOCK, PRDM15, SUV39H2, PHF14, SMARCAD1, MTF2, NUCLEOLIN, DPY19L4, ARID3A, LMNTD1, YY2, PHF12, UBP1, JMJD4, NCOR2, CXXC1, INO80, HLTF, ELP3, TRIM24, KDM5D, ACTR6, HDAC5, CRY2, TAF1, ASXL3, KMT5C, TOX3, SUDS3, DNMT3L, KDM5B, PIWIL2, HDAC11, LMNB2, EED, JARID2, BAZ2A, TFAP2C, DVL2, BMAL2, DVL1, KDM5A, TEAD2, RPS6KA5, AURKC, KMT2C, PHF23, MAP3K20, CBX8, DPF2, SFMBT1, INO80B, SAP130, L3MBTL4, CHUK, TET1, PHF7, ACTL6B, MCRS1, EP400, SP1, PRDM16, SETD7, BCOR, PRDM5, TDRD9, RING1, BAZ1B, SIRT6, PRDM6, SMAD4, CSNK2A2, ZMYM3, ASXL2, USP16, KMT2E, HDAC6, RPS6KA6, SETD4, DEK, SMAD1, VANGL1, RBBP7, TDRD6, SIRT3, ATAD2B, TADA2A, USP3, MAPK1, TEX10, NSD1, SMURF2, ATRX, HCFC2, BABAM1, MGA, ATAD2, RNF20, CHD1, RBBP5, LIN28A, HCFC1, REST, CTBP1, BRDT, CSNK1D, TRIM28, MBD4, PIM1, KAT8, PRDM9, JMJD8, TRDMT1, NANOG, YEATS4, MTA1, SMARCB1, CTSL, FBXO10, CHD6, TBL1X, HIRA, PARP1, PRICKLE1, ATR, AJUBA, RCOR3, PPP1CB, ARID3B, TADA1, EMSY, MBD3, PRDM11, ARID1A, NRIP3, RYBP, MBD6, APOBEC2, YEATS2, MECP2, SATB1, PADI3, PADI4, MORF4L2, KAT6B, UBE2N, MPHOSPH8, TAF5L, TARBP2, AURKA, PRDM10, DOT1L, ACTR8, CHD3, RNF168, ARID4B, PHF20L1, MBD3L1, MSL3, CHRAC1, TDRKH, ASH1L, MYSM1, PHC2, PRMT6, PADI6, SAP18, SMARCE1, AICDA, PHC3, SIN3A, PCGF2, USP27X, POLB, SMYD4, KDM6B, TAF6, DPY19L3, AGO1, TET2, KDM4D, NCOA5, EP300, JMJD7, ING3, USP21, TADA3, KMT2B, LIN54, MTA2, SMARCC1, NAP1L1, MYC, CREBBP, AURKB, HDAC8, L3MBTL3, MAPK14, NCOA4, BRD1, STK31, PRDM2, TDRD7, INO80C, SINHCAF, SUPT7L, PHF6, PCGF1, LIN9, BAZ1A, KANSL3, PHF10, USP44, CHAF1B, PHC1, LIN52, MEAF6, PRPF31, UIMC1, CXXC4, INO80E, NCOA6, ENY2, PRMT9, MSL2, NFRKB, TFDP1, MTA3, MYBBP1A, STK38, NCOA1, STK4, POU5F1, LEO1, BPTF, SIRT4, SMYD2, ATM, ZGPAT, SETD1A, CABIN1, KANSL1, BAZ2B, DICER1, SRCAP, PHF1, CECR2, KAT7, VRK3, PER2, RSF1, PHF21A, HDAC10, KAT2B, PCGF3, CDYL, MYO1C, VRK1, CHD9, PAF1, SMN1, PHIP, BRMS1, PER3, WDR77, PHF13, SUV39H1, ABRAXAS1, RCOR1, EPC1, PRDM12
